Source: Rummagene, which extracts columns of genes from supplementary tables. Genes are given as human symbols even where the study used another organism, and not in the table's order.

Genes (14): CCL2 IL2 IL6 CXCL9 CXCL2 CXCL11 CXCL1 CXCL3 IL1B CXCL5 CXCL10 IL17A IL18 IL15
Column: nihms320640.nxml--Name
Caption: angiopoietins, and many others are involved (Bernardini et al., 2003; Heidenreich et al., 2009). **Table 2**  Cytokines and chemokines with potential pro- or anti-angiogenic activity in psoriasisCytokinesIL-1IL-2IL-6IL-8 (CXCL8)IL-15IL-17IL-18IL-19IL-20IL-24IFN-γTNF-αChemokinesCCL2CCL5 (RANTES)CXCL1CXCL2CXCL3CXCL5CXCL9CXCL10CXCL11

Paper: PMC3398151
